Source: Rummagene, which extracts columns of genes from supplementary tables. Genes are given as human symbols even where the study used another organism, and not in the table's order.

Genes (11): CACNA1C, HCN1, HCN2, KCNC1, KCND2, KCNK2, KCNN3, KCNQ4, TRPM2, TRPV2, TRPV4
Column: 13578_2025_Article_1369.nxml-Table_1-Channel_Types

Paper: PMC11863845
